Gene lists read by software from the paper's tables and supplementary files (Rummagene). Names were converted to human gene symbols, whatever the organism studied; row order is not kept.

Genes (27): KRT17 GPANK1 KRT5 KRT15 KRT1 WHR1 KRT4 C3orf18 PRB3 CLIC1 BAG6 SLC46A1 KRT19 C6orf47 MSH5 PPT2 KRT18 KRT3 LACTB KRT7 KRT14 KRT10 KRT20 KRT16 KRT23 KRT24 KRT9
Column: mmc2.xlsx-mCyclB_mAccs2_Liver_raw_data-Well_1
Caption: Supporting data S2

Paper: PMC8405932
